Paper: PMC12192810
Gene lists read by software from the paper's tables and supplementary files (Rummagene). Names were converted to human gene symbols, whatever the organism studied; row order is not kept.

Column: genes-16-00682.nxml-Table_A3-Gene; genes-16-00682.nxml-Table_A3-18S_rRNA
Genes (6): FUT8 GPI HK1 IL6 MGAT1 MGAT3
